Paper: PMC9249201
Gene lists read by software from the paper's tables and supplementary files (Rummagene). Names were converted to human gene symbols, whatever the organism studied; row order is not kept.

Column: pone.0270043.s002.xlsx-Sheet1-target
Caption: All data files are publicly available from the ENCODE database (listed in **S1 Table**)  (XLSX)  Click here for additional data file
Genes (388): TRIM24, ELF4, CHD2, CBX1, ZNF274, NR2C2, TAF7, EP300, PYGO2, E2F7, NFATC1, NCOA6, NCOA2, HNRNPL, MLLT1, BRF2, TARDBP, TAF9B, LEF1, MEIS2, GTF3C2, RBM22, CREB1, CTBP2, SUPT5H, MTA1, NFIB, BRD4, ZNF579, RBM17, RBM15, RUNX3, CBX5, MCM5, HCFC1, ILF3, MEF2A, ATF2, TBL1XR1, THRAP3, NR2F1, IRF2, STAT1, ZBTB8A, NFYB, ATF7, CEBPZ, MYBL2, PRPF4, SIRT6, IRF5, GMEB1, HMBOX1, SUPT20H, SOX6, CCNT2, TEAD4, ASH2L, HDGF, SNIP1, ZFX, NEUROD1, KLF5, ZMYM3, BRCA1, CBFA2T3, NCOA1, MYB, FIP1L1, RAD21, ZNF622, THAP1, DEAF1, ZMIZ1, CSDE1, NFE2, RBM25, USF1, BACH1, ZBTB7B, L3MBTL2, JUND, TCF7, NR0B1, PAX8, ZNF507, IKZF2, YBX1, NFIC, HNRNPH1, ETV4, CHD4, SMARCA4, U2AF1, POU5F1, ZBTB2, SRSF9, ZNF143, SAFB2, ZHX1, DACH1, NONO, GABPB1, ZNF184, FOXA2, ZFP91, POLR2G, YY1, SRSF4, KAT2B, FOXP2, TBX21, CREM, HNF1A, LARP7, ZBTB7A, EHMT2, SYNCRIP, SREBF2, NBN, KAT8, MYC, ATF4, FOSL2, SPI1, TCF7L2, SMARCC2, CEBPB, PPP1R10, KDM5B, MBD2, SNRNP70, BCOR, SIN3A, TAF15, IRF3, PHF8, HSF1, ZSCAN29, NFE2L2, NR2F2, KLF16, GTF2F1, EZH2, BCL3, THRA, ZNF384, HNF4A, SIX4, ESRRA, GATA2, ZBTB1, DPF2, EGR1, ZNF407, DEK, MAZ, GATA1, HDAC2, ETV6, NR2C1, UBTF, SP1, TFAP4, SAFB, POLR2A, CUX1, GATA3, ETS1, ZNF280A, CHD7, HES1, NANOG, ZNF830, MAFK, PCBP2, BDP1, CBFB, RBM39, NELFE, IKZF1, SRSF7, ZNF512B, HNF4G, ELK1, EMSY, U2AF2, H2AZ1, TOE1, RUNX1, ATF1, E4F1, POLR2B, ARID3A, SMAD5, NUFIP1, RBFOX2, NRF1, RLF, PHF20, ZBTB5, MIER1, XRCC3, POLR3A, CTBP1, STAT5A, ZNF217, GATAD2A, SRSF1, TRIM25, PHB2, CTCF, AGO1, EP400, JUNB, HNRNPLL, PLRG1, MNT, MCM2, GABPA, CCAR2, FOXP1, POLR3G, USF2, MXI1, NFYA, SOX13, HDAC6, ZNF24, FOSL1, HDAC3, ZNF282, SMARCC1, RAD51, SETDB1, MITF, PHF21A, SRF, POU2F2, ZC3H8, MGA, PKNOX1, H3-3A, CDC5L, ZFP36, MCM3, MYNN, MEF2B, MAX, CBX8, SIN3B, XRCC5, ZEB2, SMARCB1, KDM1A, ZNF574, E2F1, REST, NCOR1, TRIP13, ZNF8, EED, GATA4, ATF3, PCBP1, FUS, CHAMP1, HDAC1, EBF1, FOXA1, RELB, SMARCA5, ELF1, ARID2, ATM, GTF2B, ZNF444, GATAD2B, SMARCE1, SKIL, RNF2, SKI, CBFA2T2, TRIM22, SUZ12, HMGN3, MAFF, TAL1, NR2F6, AFF1, BCL11A, ZBTB33, RBM14, NFXL1, ZC3H11A, CC2D1A, RFX5, BCLAF1, TBX3, ZNF639, LCORL, CLOCK, SMC3, SRSF3, SIX5, HLTF, ARID1B, IRF4, SMAD2, ZHX2, ZNF318, DNMT1, EWSR1, ZBTB40, WRNIP1, FLI1, FOXK2, FOXM1, ZNF207, ELK4, SMAD1, PRDM10, BRF1, ARNT, JUN, BRD9, RXRA, HNRNPK, PAX5, E2F8, KHSRP, CBX3, ZNF263, CREB3L1, SREBF1, YBX3, MTA2, RBBP5, ASH1L, BATF, MCM7, DDX20, ZNF592, E2F6, COPS2, TAF1, FOS, ARHGAP35, CHD1, ZKSCAN1, PML, TRIM28, ZNF687, E2F4, KDM4B, KAT2A, NKRF, ZBTB11, SFPQ, NFRKB, NCOA4, CTCFL, CBX2, ZEB1, RBM34, ZNF316, HNRNPUL1, MTA3, AGO2, BMI1, PRDM1, RFX1, PTBP1, MEF2C, NFATC3, STAT3, RCOR1, KDM5A, NR3C1, ZZZ3, PBX3, TBP, NCOA3, SAP30, RB1, TCF12, ZBED1, BHLHE40
